Source: Rummagene, which extracts columns of genes from supplementary tables. Genes are given as human symbols even where the study used another organism, and not in the table's order.

Genes (33): TYMS GSPT1 MXD1 ICAM4 DGKH MRPS31 ARFIP2 MYOF PMM1 ADORA2B SPC25 CCR2 CD69 CLPS SERPINB2 CKAP4 SHE SKIC3 DNAJC15 PDLIM7 IDI1 PTPN6 STIL ATP5MG PSEN1 VLDLR PTPRR COL8A2 BTG2 SLC6A6 KMT5A SLC38A1 MOCOS
Column: 41419_2024_6873_MOESM3_ESM.xls-Supplementary_Appendix_2-G0S2

Genes (33): CCR4 CH25H AK1 SPPL2A HS3ST1 PEA15 EREG FBN2 ADD1 KNTC1 PPIA CEBPG GPR183 BCAP31 LTF HNRNPA2B1 CCL20 MSN RAPGEF3 TDO2 RBBP8 BARD1 CD44 CCN1 ENTPD7 GADD45A TUBB2A TRA2B TRAFD1 MICB PARP2 PHB2 UBE2L6
Column: 41419_2024_6873_MOESM3_ESM.xls-Supplementary_Appendix_2-BTG1

Genes (33): AGL ARG1 TNNI3 MMP9 IL4R FTCD CPN1 FUS ETF1 VEGFB OLFML3 CD44 ABCA5 MT2A CLSTN3 TAGLN HOOK3 DDB1 ZFP36 MYBL2 DNAJC3 DAB2 TARS1 OSGIN1 ATP2B1 ADD3 CAVIN1 MAPK11 DECR1 MAFF IGFBP2 DCTPP1 MIF
Column: 41419_2024_6873_MOESM3_ESM.xls-Supplementary_Appendix_2-MCL1

Genes (33): ME1 PFN2 CASP2 CYP11B2 KCNIP2 RIT1 CAV1 EGFR GFRA1 ANKRA2 ATP2A2 SULT2B1 RPL6 NFX1 SUCLA2 SUN2 ADD2 UROD ITGA2 MAGI2 EXOSC10 PCSK1N RETN SUCLG2 TNFRSF1B PFKL NR3C1 TROAP P2RX4 SOX9 SMC3 PNPT1 ACTC1
Column: 41419_2024_6873_MOESM3_ESM.xls-Supplementary_Appendix_2-VEGFA

Genes (33): TOMM70 PARP2 SOAT2 KLF6 HBEGF MEF2A EEF2 TRAF1 DHX58 ANXA4 CCNF RAD52 KLF4 GATA1 RNASEH2A COQ3 IL16 SDC4 CLDN16 IDE MID1IP1 CTH GOT2 PCLO DDT TENT4A BMP2K FARP1 RAC1 BEST1 DDIT4 NBL1 CPOX
Column: 41419_2024_6873_MOESM3_ESM.xls-Supplementary_Appendix_2-MAP2K3

Genes (32): SLC37A4 FABP1 ADCY6 PLCB2 RAD51C DPP4 CD44 ACKR5 TFCP2L1 CRB3 GPC4 HSD11B2 NABP1 IDUA SMS BPGM KLF6 DOCK10 CFP MMD COL1A1 PTGES3 DEK ANKRD2 GPC3 DLAT BTG1 SVIL BTG3 EXOC2 DLG1 CUL3
Column: 41419_2024_6873_MOESM3_ESM.xls-Supplementary_Appendix_2-CDKN1A

Genes (33): PAIP1 SH2B3 GADD45B NR0B2 PDCD1LG2 CLCN3 ARL6IP1 CYP4B1 ITGB4 BMP2 TGM2 CCN1 ACP2 COQ8A SCHIP1 FLNA AKT2 SCN1B RAD17 CBR3 HR CASP8 WAS ATP6V1H ARL4A ALDOA ITGA2 DLG4 PSMA1 WDR1 CENPM MAPK14 CASP6
Column: 41419_2024_6873_MOESM3_ESM.xls-Supplementary_Appendix_2-CCN1

Genes (32): DGUOK TRIB3 DDAH1 CXCL8 THBS1 HOMER2 NDUFB2 HOPX PSMC6 ITGA10 ITGAL NTHL1 HMGB2 RAD51C IFI30 TLE4 ABCD2 DEPTOR LAMA2 CHRNA5 TNFAIP3 ARHGAP10 ACVR1B GLCE RABIF HNF1A H2BC3 PPM1B E2F2 BANF1 BTG2 H2BC12
Column: 41419_2024_6873_MOESM3_ESM.xls-Supplementary_Appendix_2-TANK

Genes (31): GLIPR1 PDGFRB BAIAP2 GPR83 UFM1 MYC CIDEA CBX5 CA12 KLRD1 COPB2 ARAF FYN G6PC1 CTPS1 ACE SRC CCL2 INHBB NPTX2 FGF22 FDX1 BTG3 DENND2B CYP26B1 POLL HAGH CDC42BPA HOXD11 HPN PLPPR4
Column: 41419_2024_6873_MOESM3_ESM.xls-Supplementary_Appendix_2-IFIT2

Genes (31): RFC1 HADHA H1-0 HPCAL4 HSPE1 DDC ATRX CAVIN1 HEXA IDI1 SIRT1 RARS1 IFRD1 TFCP2L1 SEMA4D VAMP8 ARHGEF12 TRIB1 CCNG1 PDGFB AMD1 SMAD5 ANPEP KDM7A GAL ATP6V1C1 DSC2 PAPSS2 ITGA6 ARHGEF6 FGL2
Column: 41419_2024_6873_MOESM3_ESM.xls-Supplementary_Appendix_2-IL18

Genes (31): OXT SH2B2 F2RL1 KLF6 COL4A1 ATP6V1C1 AQP3 CASP7 HTR5A STC1 OPTN TLR2 AADAT HS6ST2 CD46 VWA5A P3H1 KALRN MPG MARCKS NCAM1 CBX1 FAM120A CD48 ACOX3 TGFBR3 ETFB POLD2 SLC1A1 BGN ACTG1
Column: 41419_2024_6873_MOESM3_ESM.xls-Supplementary_Appendix_2-TUBB2A

Genes (31): PECAM1 TALDO1 TGFBR2 DLC1 ANXA10 CDK1 DUT ABAT CHMP1A EBP VEGFC RAP1GAP CD48 DRC1 DSCC1 IMMT PLCL1 NMT1 SAR1B PRDM4 KCND1 PPM1G NIN MVD REEP6 BAG1 SYNGR2 SECTM1 MAOB PPP1R15A CCND2
Column: 41419_2024_6873_MOESM3_ESM.xls-Supplementary_Appendix_2-IRF1

Genes (31): PICK1 MACROH2A2 PLOD1 DKC1 NUP58 FRK TXNIP POLA1 NDUFB4 PGM2 HNRNPD FBLN1 DHRS7 IL2RG NHERF4 MMP7 MMP14 CTNS SELP IL15RA JAK2 PTGFR GNAI3 CXCR6 HSPH1 PSMC6 TSPAN13 NF2 ILF3 PCM1 CTSD
Column: 41419_2024_6873_MOESM3_ESM.xls-Supplementary_Appendix_2-FOS

Genes (31): UQCR10 COL15A1 DEPDC1 ADAM9 ANKH C9 NRIP2 APEX1 RALBP1 PTPRE NFE2L1 SGCD TYRO3 DUSP6 FDXR AFF1 MTMR10 SDC2 CD40 SLC1A2 COL6A3 ETS1 SERBP1 SLC16A1 ATP2C1 PIM1 CLVS1 YTHDC1 AGO4 ADH5 GLIPR2
Column: 41419_2024_6873_MOESM3_ESM.xls-Supplementary_Appendix_2-OLR1

Genes (31): HMOX1 GMPPB CSTF2 EZR ETFDH GP1BA PCDH1 PPP2CB CFH HINT1 PRDX5 ARHGEF9 CCNT1 ITK CRAT SMPDL3A RRM2 NSDHL ELL2 RALA KLK10 RGS11 CNIH2 CRP TRAFD1 AFF1 CPB2 NMT1 PLOD1 RHOT2 DCK
Column: 41419_2024_6873_MOESM3_ESM.xls-Supplementary_Appendix_2-RHOB

Genes (31): ABCC2 IRF2 MATN3 TAPBP LAT2 PLSCR1 DHCR24 SLIT2 COQ5 ZWINT CPEB3 NCR1 S100A13 TFAP2C P2RY2 DMPK NAGK PRDX4 SLC2A1 HLA-DRB1 CYLD ADIPOR2 GPX4 NFKB1 GRM8 ALOX15B CDKN2C PAXIP1 RPN1 TGFB1 SSH2
Column: 41419_2024_6873_MOESM3_ESM.xls-Supplementary_Appendix_2-AREG

Genes (31): MAP4K1 MYC PIGQ NSDHL MYH11 BLVRB BCAM GSTM1 TG ETS2 ACSL4 ATRX FYN MYL9 GBP6 PSMC4 LAMA4 IGSF1 EIF4E BTG1 MGLL CDKN1B RGS16 VDR CFD CDK1 STRBP KRT31 FURIN ERO1A PDHX
Column: 41419_2024_6873_MOESM3_ESM.xls-Supplementary_Appendix_2-NINJ1

Genes (31): SGCE MFN2 ODC1 RELN SLC6A8 FBLN5 BRS3 NPC1 ELP1 LCP2 TK2 CISH FMO1 JAK2 PTPRJ ACSS1 SERPINB6 CCL19 HPRT1 GSR SLAMF1 DCT TCF19 MYH9 CTH RAB3GAP1 ADCYAP1 LIG3 RARS1 AGPAT3 KLF3
Column: 41419_2024_6873_MOESM3_ESM.xls-Supplementary_Appendix_2-ZBTB10

Genes (31): PSMB10 CDC6 GLA ALOX15 LCK TKTL1 SLC16A3 CASP6 KCNN4 FARP1 ENO3 PLA2G4A USP1 RAD1 IGF1 BGN AIFM1 BAZ2A EPB41 WWP1 ASNS NUP50 CSTF3 CALU TNFSF11 GNAI1 LEFTY2 PSME3 PDLIM5 HLA-G NUDT11
Column: 41419_2024_6873_MOESM3_ESM.xls-Supplementary_Appendix_2-PLPP3

Genes (31): SLC7A5 LBR SYNPO FARP1 DDX21 GPX4 CFP RPL22 FSHB MAPK14 GLRX PRCP IDH3A MT2A LAMP2 MEP1B PRRX1 GTF2H5 HIF1A BCL2L1 PIK3CB BPHL CKB ADD3 IDH3G ANG NUPR1 ACAA2 TMEM176A MT1E RPL39
Column: 41419_2024_6873_MOESM3_ESM.xls-Supplementary_Appendix_2-KLF4

Genes (31): HNRNPA3 RHOF AMFR SCG3 RIPK1 RBL1 LIFR LGALS1 AHR IL1R1 SRD5A3 NBN IDUA SRI ETFB C1QA FST USP8 GNA15 PDLIM3 TNFRSF12A KCNH2 TMEM9B TCN2 MAP4K1 POLR3G EIF3J LRRC8C HPRT1 NLGN2 ATP7A
Column: 41419_2024_6873_MOESM3_ESM.xls-Supplementary_Appendix_2-CXCL11

Genes (31): NCBP1 COX11 PTTG1 MT2A ENTPD5 NMI TNNI3 RHOG CDKN2AIP ABCE1 GPX3 BOLA2 EZH1 SDC3 HMGCS2 COL2A1 INPP4B ACACA ECT2 PTGS2 CCNE1 FMOD MGMT METAP1 GFI1 NUMA1 KLRK1 MINDY1 PREB YWHAH DHRS2
Column: 41419_2024_6873_MOESM3_ESM.xls-Supplementary_Appendix_2-SAT1

Genes (31): ALDOA L3MBTL4 ELOVL3 UBR7 GPX4 TNFRSF1A PTGER3 ECHS1 RPLP0 ISCU CD8B PPT1 EPB41 FOS PARVA NXT1 HDLBP SDC3 CASP3 POM121 ID2 IL33 RHOG PVALB GTF3C5 UPP1 MAOA QDPR IGFBP5 CTSB RAD54L
Column: 41419_2024_6873_MOESM3_ESM.xls-Supplementary_Appendix_2-CSF1

Genes (30): F2 ABCE1 COL5A1 ITGB3 IL12RB2 CRAT PLEK TFF2 GEM MAFB S100A9 MPC2 SH3BGRL2 TIPARP IGFBP4 ZNF365 ACSM3 MCM2 GPHN ATG4A TPBG PSMB2 RAPGEF6 PTP4A3 PMPCA EFNA5 LAMP2 POLE4 TCHH KRT8
Column: 41419_2024_6873_MOESM3_ESM.xls-Supplementary_Appendix_2-GPR183

Genes (31): PLAUR TUBG1 PRP4K ELF4 SNX9 SSTR4 PFKFB3 NPFFR2 EPHA2 APOC3 IL6 ATP6V0B KIF22 PIM1 BDNF ITGB1 MFHAS1 LCP1 PKP1 CLDN9 SLC29A1 CDA ADAMTS5 PYCR1 TDRD7 SLC37A1 PSMD12 DMRT1 EIF1AX CYB5B LTC4S
Column: 41419_2024_6873_MOESM3_ESM.xls-Supplementary_Appendix_2-PMEPA1

Genes (30): D2HGDH LY86 P2RY1 GAD1 TFF3 MYLK CXCL1 GPX4 JUN AMH COPZ2 MYL4 ALYREF PCGF5 SLC24A3 SLC25A5 ANXA2 ID1 HSPA13 HIF1A NGF HSPB8 IFNAR1 CSAD B4GALT1 YWHAE UCK2 PLEC CTCF SC5D
Column: 41419_2024_6873_MOESM3_ESM.xls-Supplementary_Appendix_2-PTPRE

Genes (31): MRPL40 USP11 CANX DLST FOXC1 PGAM2 CA2 SNAI2 STAU1 CFTR FCGR2B EIF4E3 SSPN MCM7 CNOT9 CALCR GGH ACHE BMP2 IFITM3 RNF19A MAPKAPK3 ICOSLG ADSL F3 PDCD1 ARID4A TGFB1 VTN STC1 EGFR
Column: 41419_2024_6873_MOESM3_ESM.xls-Supplementary_Appendix_2-TLR2

Genes (30): DDIT3 ARHGDIA SUCLA2 COX15 TIMP3 BTG2 SLC16A7 YWHAQ VAMP8 GBP2 ESRP2 SQOR RASGRP1 JAM3 SFRP1 SERPINA3 SLC7A11 CUL1 TUBB ICOS GAL RPN1 ID2 KIF20A NPR2 GNAI2 CHRNG ICAM2 RNASEL SCN8A
Column: 41419_2024_6873_MOESM3_ESM.xls-Supplementary_Appendix_2-ACKR3

Genes (31): ALCAM CASP9 AURKA SLC11A2 UPF1 VDAC1 REV3L EMP1 TOB1 IP6K1 GYS2 PKIA PRKCG PFKP ACOX2 RGS16 SERTAD3 NTRK3 KCNE2 IFITM1 CYB5A IGF1R PRKCA SMC6 SDHA CD274 PLOD3 ETFDH ATP2B1 HSPA4 MTARC2
Column: 41419_2024_6873_MOESM3_ESM.xls-Supplementary_Appendix_2-KLF10

Genes (29): FHL2 RPS9 IRAK1 PPT1 ALAS1 MFSD6 NAV2 HOXB1 CTSS HNF4A ZW10 LTB DLD EDF1 HRG SMARCC1 XPNPEP1 ADIPOR1 CD38 KCNJ2 DR1 SLC37A4 NIBAN1 IL6 NBL1 FBXO5 CDH15 CAV1 FDFT1
Column: 41419_2024_6873_MOESM3_ESM.xls-Supplementary_Appendix_2-MARCKS

Genes (30): USP12 HDAC5 KIT PLSCR1 PA2G4 TYR ZBP1 SLC25A4 DNAJC1 APLP1 ITIH5 KLHDC8A MNAT1 TBK1 SFN OSTC ENPP1 CXCR4 NUSAP1 LY6E S100A1 LHPP DNM1L SNRPD2 MTIF2 GSDME ASNS SHC1 FGF18 ABCC5
Column: 41419_2024_6873_MOESM3_ESM.xls-Supplementary_Appendix_2-LAMB3

Genes (29): TPSAB1 GLUL APBB2 PXN TMED2 GNB2 FKBP4 OPN3 ATP6AP1 SEC11A MPZL2 UPP1 SMC2 CD302 FBLN2 CNTFR HNRNPU CPT1A EFNA3 BANK1 ANXA1 SDHC DCUN1D1 IL18R1 IRF7 CPE SSRP1 IL33R GZMA
Column: 41419_2024_6873_MOESM3_ESM.xls-Supplementary_Appendix_2-CEBPB

Genes (29): TOP2A CLU PIK3CD RBM14 NAP1L1 AARS1 IL5 CD55 MSX1 ALDH1L1 STIP1 SPARCL1 SLC25A20 CD81 HDDC2 ARF4 IL10 BCAT1 CP BCAR1 GFUS STX3 TOR1B NASP WNK4 ABHD2 CYP4A22 ATL2 MYO1C
Column: 41419_2024_6873_MOESM3_ESM.xls-Supplementary_Appendix_2-TRIP10

Genes (29): CBR1 PSMD3 RPA2 NFASC GPAT4 CD2AP ANP32E HSPA5 ABCB1 RBCK1 ACSL1 DCAF10 IFNGR1 AURKA DLC1 LIF ISG20 GABARAPL1 EIF5 KLF7 PSMB5 NPHS1 FGFR3 MTRR KCNA3 RAE1 AR CD96 PTX3
Column: 41419_2024_6873_MOESM3_ESM.xls-Supplementary_Appendix_2-F2RL1

Genes (29): FZD8 SGK1 PDE4B PLIN2 APOE SLC39A6 B3GNT3 CSK AKAP13 GNB2 HMGB3 SCGB1A1 ENO2 RPL36 RRM1 LPCAT3 SLC20A1 COX17 HAS2 PIK3R3 YPEL5 MT1E CCN2 UMPS SQLE AQP7 USH1C COL1A1 PSMD13
Column: 41419_2024_6873_MOESM3_ESM.xls-Supplementary_Appendix_2-KLF9

Genes (29): SYT12 ORC6 CYB5R3 ISG20 DBP CSF2RA JUN SLC12A4 CHST3 SDC3 MADD FAM162A IL18R1 HIF1A DYRK2 HDAC6 GPX3 IPO7 PGM1 CYP1A1 CCDC106 DCBLD2 EIF1B ID2 SEC14L1 TKT SF3A1 MVP MRAS
Column: 41419_2024_6873_MOESM3_ESM.xls-Supplementary_Appendix_2-LDLR

Genes (29): UQCRC1 CD44 PAX3 HAS2 LAMP3 AHNAK USP15 LSM7 FERMT2 SIRPA PRDX6 AK3 LDHC PPP2R5B CCL2 RNF19B BTBD3 IL7 TMEM97 CDK4 PRKACA GALE TPD52 PLK1 TOMM22 PLA2G7 CEP131 RAD21 PDE4DIP
Column: 41419_2024_6873_MOESM3_ESM.xls-Supplementary_Appendix_2-TGIF1

Genes (29): VPREB1 GRB7 PRKCH ARPP19 LLGL1 MED24 BATF ERH IL2RG POLE ACAT1 PRKCD CDK4 LXN DKK1 ERP29 CAT SLC67A1 NUDT21 BPGM GLRX VIP SLC46A3 ICOSLG BCAP31 AGL RIOK3 CDK5R1 S100A12
Column: 41419_2024_6873_MOESM3_ESM.xls-Supplementary_Appendix_2-RNF19B

Genes (28): FLNC NPM1 SNAI2 STARD3 DNMBP MRPS11 CD70 RASAL2 H2AZ1 SIDT2 GRB2 TNFRSF8 PTGDS TSHB MAPK13 B4GALNT2 ATG4B RBX1 ICA1 CMTR1 OMD ERBB3 CENPA COPS5 BCL11B STEAP3 RPL14 CDKN1A
Column: 41419_2024_6873_MOESM3_ESM.xls-Supplementary_Appendix_2-DRAM1

Genes (28): IL10RA RGS1 DST MARK2 PCNT CANT1 AUTS2 HOMER1 ATP6V0C PITPNC1 PSMB3 GAPDHS PHEX SRSF6 NEDD9 MPP2 SYNGR2 ETF1 FOXJ2 PPARGC1A DLAT BRMS1L PARD6G GABARAPL2 HOXC10 FABP5 IL4R CACNA1F
Column: 41419_2024_6873_MOESM3_ESM.xls-Supplementary_Appendix_2-B4GALT1

Genes (28): GALM RPS6KA5 PDK4 EREG SLC31A1 PTGR1 TCEA1 MEST CCL11 KRT13 BIK MRPL15 DHCR24 B2M SAT1 GMPR2 IFRD1 BCL2 SLC35D1 GNGT2 SLC6A12 AKR1B10 ALMS1 GSK3B CTPS1 COL9A1 CAV3 TPM4
Column: 41419_2024_6873_MOESM3_ESM.xls-Supplementary_Appendix_2-DNAJB4

Genes (28): CUL4A RIPK2 DOCK4 SQSTM1 GCNT2 TIMM10 PRELID3B AQP9 GAD2 TPRKB ADRM1 NUP205 PDCD4 KRT15 CYB5A DCN DCTN4 RIOK3 POU2F1 VEZF1 JAK1 NME1 NCBP2 KPTN BHLHE40 RAD50 P2RX6 NRXN2
Column: 41419_2024_6873_MOESM3_ESM.xls-Supplementary_Appendix_2-CSF2

Genes (28): CYP4F11 MMP12 GLO1 MAP3K20 KCNMB2 HAX1 PTPRD KRT15 LDHA SLC7A1 DST RRP8 LPIN2 PPP1R3C EPHA2 EOMES TRA2B BCL2L2 COX17 TOB1 EPHB2 PTPRG FLNA CD69 HAS1 RTN3 GJA1 SORD
Column: 41419_2024_6873_MOESM3_ESM.xls-Supplementary_Appendix_2-PDE4B

Genes (28): IL1A ECI1 NOP2 LARGE1 FOXN3 KCNK5 PMP22 NDUFAB1 PC CMPK2 CHUK KLHL24 MYD88 SLC7A2 SLC30A3 CSE1L PSMB10 GPR65 FBXO4 PHGDH COG2 FEZ1 PAX4 IL4I1 KIFAP3 SERPINE1 KCNIP3 MAPK8IP2
Column: 41419_2024_6873_MOESM3_ESM.xls-Supplementary_Appendix_2-SNN

Genes (27): ERBB2 BTG2 G3BP2 CDK2 MXD1 RHOF TP53INP2 PPP4R2 SCARB1 PMM1 PSMA2 CUL1 CPE PAICS CCNO CROT FAS LAD1 FDX1 ACHE IL13RA1 HMGA1 MRPL11 LPIN1 IGFBP4 PTRH2 GMPS
Column: 41419_2024_6873_MOESM3_ESM.xls-Supplementary_Appendix_2-PLEK

Genes (27): CDH13 BMP1 ONECUT1 SDHC NHP2 MPZL2 RRP9 SLC25A1 TUBB2B RHOH TPD52L1 CDR2 NOL3 ACOX1 STAG1 FXN SS18 ARHGAP29 AXL PIM1 EIF3D COPA XRCC3 GPR3 TIMP2 PDHA1 DNAJA1
Column: 41419_2024_6873_MOESM3_ESM.xls-Supplementary_Appendix_2-STAT5A

Genes (27): NOD1 TBC1D30 SDC2 LRP1 IGSF6 LUC7L3 GART RAP1GDS1 CCND3 GRID2 MMP8 SAMM50 EEF1E1 RASAL2 CLNS1A TRAIP CLDN3 MRPS12 NQO1 RFC4 IFI30 CXCL14 ANKH CDC6 DAP3 MEFV MMP2
Column: 41419_2024_6873_MOESM3_ESM.xls-Supplementary_Appendix_2-DENND5A

Genes (27): HPRT1 LTA4H PRMT5 DPYD PPM1D TRIM28 CEL CFH PVR AGRN CASP6 SCUBE2 CBR4 ITGA2 COX10 SEC14L2 ARL4A TCL1A PRNP CCNB2 F2R ICAM5 GM2A SLC25A38 CA2 FCER1G MYO1E
Column: 41419_2024_6873_MOESM3_ESM.xls-Supplementary_Appendix_2-CCND1

Genes (27): SDF2L1 SNCG RSL1D1 BLVRA NEFH PLAG1 TAPBP PIF1 TENT5C VWF PSEN2 FLNA ENDOD1 CUL5 CLN6 RHOT1 CXCL10 IL13 CCL24 PGD NME1 CDC20 VHL RBSN DOCK2 RPS12 TACR3
Column: 41419_2024_6873_MOESM3_ESM.xls-Supplementary_Appendix_2-DDX58

Genes (27): PDCD4 FKBP2 MYH9 ABCC3 IL6ST SERINC1 MFAP5 PDE4B GPRC5B TAP1 DDX39A HR PAK1 FOXO3 TXN SLC25A28 PKP1 ACAA1 RASA2 EPS8L2 ANXA5 HNRNPC FBXO34 AMD1 SRSF2 SNX14 DAPK2
Column: 41419_2024_6873_MOESM3_ESM.xls-Supplementary_Appendix_2-SPHK1

Genes (27): ACADSB PAM PTPN1 XPO1 BMPR1B BACH1 IRF6 RDH11 RABGAP1L FDXR IRS4 PDGFB LCP2 LSP1 MARCKS SMOX SCARB1 CD209 TM4SF1 DARS1 COPS5 CTSV PTHLH NEDD9 COQ9 GINS2 HNRNPU
Column: 41419_2024_6873_MOESM3_ESM.xls-Supplementary_Appendix_2-CD80

Genes (27): VCAM1 TRIM29 RDH11 IL10RA GCA NR3C1 XRCC6 TTPA SLC6A8 TNFAIP3 MALL IL12B WIZ PDPN TGFBR3 IRF7 CAPN5 LDHB B3GALT6 CXCR4 PBK APLP2 NCOR2 GPX4 HNRNPD SMC1A BLCAP
Column: 41419_2024_6873_MOESM3_ESM.xls-Supplementary_Appendix_2-TNFAIP8

Genes (27): SLC25A3 MAP6 ETF1 UNC13B SLC2A5 SSPN AQP3 MLLT11 IRF7 HES6 SOD1 PKP2 MRPS30 PMS2 CCK DHX16 ENO2 ACVR2A SFRP4 MKNK2 EHD1 REEP1 RHOD ACTN4 STRN EPHA5 ORC5
Column: 41419_2024_6873_MOESM3_ESM.xls-Supplementary_Appendix_2-CCNL1

Genes (25): PRSS3 ASF1A SRPX ACTG2 ABCB6 PTCD3 MET ST6GAL1 ATP1B1 CCNA1 MRPL9 LGALS1 CD82 NUP93 TRIM58 LAMC2 GCLC EIF4A2 SAP30 SOX10 TNFSF10 PKD2 INPP5F GCNT2 CXCR3
Column: 41419_2024_6873_MOESM3_ESM.xls-Supplementary_Appendix_2-FUT4

Genes (25): PRKCB LMO2 RGS4 GUCY2D CLIP2 SPRED2 DCN PIGR PPIF EXOSC8 NEGR1 BDH2 SNN KATNA1 PHLDB1 COL4A2 ATP2A2 TCEA1 POLE3 SH2B1 MTHFD2 LARGE1 EFNA1 MAN1A1 RACK1
Column: 41419_2024_6873_MOESM3_ESM.xls-Supplementary_Appendix_2-CCRL2

Genes (25): AVPR1A MAP2K3 ENPP2 DHRS3 MLH1 VWA5A SELL POLD2 HNRNPD GMPPA NF1 SLC31A2 CDH6 GLRX SLC2A8 CSRP1 PICALM CACNG1 CDKN1A IGFBP1 CDC42 CXCL9 MYBPC3 ST14 SLC25A12
Column: 41419_2024_6873_MOESM3_ESM.xls-Supplementary_Appendix_2-SPSB1

Genes (24): POLA2 PIK3R5 PSMB8 PTPN6 NCOA4 PLXNB1 IRF4 H2AZ1 SPHK2 HSPB8 TIMM50 FDFT1 FZD5 BPNT1 NDC80 TCHH HSPD1 ACKR3 SERPINC1 NUP107 ITIH4 ITGA7 SAT1 ADAM23
Column: 41419_2024_6873_MOESM3_ESM.xls-Supplementary_Appendix_2-TSC22D1

Genes (24): CDCP1 AIFM1 GDE1 MRPL34 NT5E HIRA PRKAR2B PLCG1 GAB2 ANG PAM F13A1 TLK1 SPTAN1 IGFBP2 ORC2 SERPINC1 AIMP2 NFKB1 SYTL2 PROS1 NCF4 ITGA5 HDAC3
Column: 41419_2024_6873_MOESM3_ESM.xls-Supplementary_Appendix_2-B4GALT5

Genes (24): SLC6A9 HIF1A MCM4 TPST1 CAPN9 CCNG2 CCNK UNC119 TAOK2 UBE2D1 NOP56 TGFBI ISCA1 SGMS2 TP53 RPS6KA2 DPYSL3 NRP1 KCNH2 GPR87 SORBS3 BATF2 RORA ANG
Column: 41419_2024_6873_MOESM3_ESM.xls-Supplementary_Appendix_2-SIK1

Genes (24): MRPL35 LIF HSPA4L PPP1R15B COCH PPIB KLF10 DCN LEAP2 PPP1R15A GAL3ST1 HLA-B SYNCRIP TBCD PRDX3 APOBEC3F MARCO NNT RHBDF2 SOX9 PC CERCAM TFRC TCF7L1
Column: 41419_2024_6873_MOESM3_ESM.xls-Supplementary_Appendix_2-CLCF1

Genes (24): MRPS18B TGM2 HMGA1 CAPZB SIAH2 IDH1 LATS2 NUDT15 ARHGEF12 TGFB2 CD14 CCR1 HES1 GATA3 JUP NRTN USO1 TLE3 NFS1 MDH2 ALDH7A1 TFPI2 CSF1 SCD
Column: 41419_2024_6873_MOESM3_ESM.xls-Supplementary_Appendix_2-NFE2L2

Genes (24): NT5E HSPA9 ADGRL4 SMPX IKBKG PGRMC1 PLAC8 SGCG EIF2AK2 MBL2 FKBP5 PPP2R5B F2RL2 NUCLEOLIN PSIP1 TGFA SERPINA1 DUSP5 GNAO1 DOCK2 ABCA1 IRF5 NFKBIB EPRS1
Column: 41419_2024_6873_MOESM3_ESM.xls-Supplementary_Appendix_2-FOSB

Genes (24): ROS1 UCK2 UNG ISCU C3 ZNF277 IDH1 DEGS1 CTTN MRPL15 DDX39A DSC3 SLAMF7 RAD23B KPNA2 SLC2A1 ITGB3 TNNC1 COX7B STC2 FBP1 CASP3 CYP17A1 LYPD3
Column: 41419_2024_6873_MOESM3_ESM.xls-Supplementary_Appendix_2-PER1

Genes (24): MYLK PNMT MRPS15 MARCHF2 CA2 CFD SMC4 USP16 TPD52 PDLIM4 PYGL ARPP19 TPST2 HSP90AB1 AMFR ISOC1 SNRPB ATP2C1 ACTB GTF2H1 HMGCS2 EPB41L3 E2F2 LDHB
Column: 41419_2024_6873_MOESM3_ESM.xls-Supplementary_Appendix_2-NFAT5

Genes (24): RPL34 TNNI1 ALDH3A2 SYNPO NDUFV3 EGF IFITM3 SERTAD1 COX8A CDKN1B CP NDP TUBG1 AKT1 ARFGEF1 PCSK1N PHKG1 RB1 TOMM70 CTHRC1 P2RY14 UCP2 NADSYN1 RPA1
Column: 41419_2024_6873_MOESM3_ESM.xls-Supplementary_Appendix_2-ATP2B1

Genes (24): SRPK1 UMPS ECM2 MYH9 DHRS7B CD9 MX1 STAT3 INHBB ARG2 HSP90B1 MTHFD2 HMGN2 PPP2R2C SYNJ1 FGF13 NDST3 FUCA1 PSEN1 RIPK2 BAG1 TCIRG1 TUBA4A BTG2
Column: 41419_2024_6873_MOESM3_ESM.xls-Supplementary_Appendix_2-IL12B

Genes (24): IKBKB HRAS BHLHE40 CRLF1 PLVAP NCOA3 HNF4A ISCU LIPA ERO1A MSR1 SRSF10 CDKN1C MAD2L1 IDH2 MIGA2 PPP2CB LMNB1 ABLIM1 FN3K RXRA HUWE1 IFNG WEE1
Column: 41419_2024_6873_MOESM3_ESM.xls-Supplementary_Appendix_2-IL6ST

Genes (24): POLR2F PTPRE MGLL PTGIS PSMC4 ADAM17 HLA-A PCSK9 GCNT1 GSR MMP9 ABCG2 DHX15 REG1A GRHPR ABI1 COL6A1 SORD AREG NR6A1 CALB2 PRDX4 APP SNRPD1
Column: 41419_2024_6873_MOESM3_ESM.xls-Supplementary_Appendix_2-SLC16A6

Genes (24): PCK1 RNF144B ABCB1 CASP8AP2 DGKG IL6 MDK PITPNB ACTC1 FASN F2R SOCS5 TPBG DAAM1 TNFRSF11B PHF5A NQO2 CCL25 MAPRE3 MCM4 IL15 ITSN1 AVL9 ROCK1
Column: 41419_2024_6873_MOESM3_ESM.xls-Supplementary_Appendix_2-ABCA1

Genes (24): FASTKD4 GNG2 IRF8 INHA OCEL1 MCM7 PEMT DHCR7 PKD1 TGFBI PCDH7 EPRS1 CLCA2 AGPAT4 GZMA NDUFC2 RNH1 SMARCC1 RSAD2 CEP192 CHPT1 RPS5 ALDH3B1 ADAMDEC1
Column: 41419_2024_6873_MOESM3_ESM.xls-Supplementary_Appendix_2-HES1

Genes (24): SH3BGR IFNAR2 HSPA5 MYBBP1A ACO2 SPHK1 PTGER3 GAS1 GALK2 BUB1 ADRA2C HKDC1 CGRRF1 SRD5A1 CDK8 IRF8 MRPS22 CCDC28A RREB1 SHMT1 CCT7 TAP2 ME1 SLC12A2
Column: 41419_2024_6873_MOESM3_ESM.xls-Supplementary_Appendix_2-BCL6

Genes (24): CD74 NDST2 BARD1 GUCY1B1 RABEP1 MAP7 NOTCH2 POR ELOVL5 GEMIN4 GMPS EIF4G3 PRPS1 PRSS2 LONP1 TUBG1 CTH NOTCH1 IL18RAP FYB1 HDGF GMFB CMBL CSRNP2
Column: 41419_2024_6873_MOESM3_ESM.xls-Supplementary_Appendix_2-IRS2

Genes (24): MTHFD2L ABI1 HTR1B RTP4 ATP6V0E1 KLF4 DIAPH3 SCG3 ACP5 AHCY PLEKHG2 IL7R ACVR1B RPS6 TSC2 KIF2A CADM1 AMIGO1 RAPGEF6 NMT1 DYNLT3 UBC TNPO2 NEDD4L
Column: 41419_2024_6873_MOESM3_ESM.xls-Supplementary_Appendix_2-SLC2A3

Genes (24): SMAD3 TGFB1 ABLIM1 PPP4C RICTOR SNRPB2 OXTR PHYH PTGES3 RAF1 PPIF SLC10A3 PRAF2 ATP5PO NUP153 RBM4 ADIPOR2 CASP4 CCL7 FGF16 CACNA1H TPBG CD276 BMP2
Column: 41419_2024_6873_MOESM3_ESM.xls-Supplementary_Appendix_2-CEBPD

Genes (24): IL2RB FDPS CHST2 BPGM SNX10 BCL2L11 NUFIP1 GPX2 FAS MPC1 GAMT PSMC3IP XPNPEP1 GSTO1 SOX3 TENM2 ALDH6A1 SCG2 F10 PSMC4 PRDX3 ANKZF1 MAP3K20 CCL5
Column: 41419_2024_6873_MOESM3_ESM.xls-Supplementary_Appendix_2-IL23A

Genes (24): SAP30 OGFR GPI NLGN3 TWSG1 ENG CIRSR HSPA8 DBT SLC24A3 CTSH CDKAL1 ITGB3 IL6 CDC25A TAT CXCL6 CDC20 DYNC1H1 CAMK2B METTL3 XRCC6 KRT17 BRCA1
Column: 41419_2024_6873_MOESM3_ESM.xls-Supplementary_Appendix_2-SMAD3

Genes (24): CDC42SE2 EPHB3 SKAP2 RAB17 KIF1B TM7SF3 RBM5 AFG3L2 MMP1 G3BP1 SHOX2 FSCN1 TUFM SLC6A6 F8 GFPT2 RBCK1 MARCHF6 NDUFS3 ARL4A PLK4 FGR PNN PDAP1
Column: 41419_2024_6873_MOESM3_ESM.xls-Supplementary_Appendix_2-TAP1

Genes (23): RRP9 APOA4 TNFAIP3 PLAU ARHGEF7 SRI HSD17B10 ELF3 IL18RAP MAST4 SELE NKIRAS1 ZBTB16 SGK1 HUS1 RRAS JUP COX6C STARD4 PLAGL1 GADD45B MAP3K1 HTRA2
Column: 41419_2024_6873_MOESM3_ESM.xls-Supplementary_Appendix_2-MSC

Genes (24): DYNLL2 KCNK5 CDC45 LYSMD2 LDHC PTPN14 BUB1 ST14 CAPG GNG11 RAB34 IGSF3 MRPL3 APP RPE NOD2 ACP1 CAP1 DMD APLP1 CASP7 IL6 RBBP7 RIBC2
Column: 41419_2024_6873_MOESM3_ESM.xls-Supplementary_Appendix_2-IFIH1

Genes (24): B4GALT4 CSF2RB PDS5B AKAP12 MYO1E APLNR PRDX3 CXCL13 CAP2 TSPYL2 NCOR2 SKIL MEIS1 BTRC TYMS EXOC4 AKAP10 C5AR1 MBL2 ELF1 PLPP1 PTCD2 ARPC5L CIDEA
Column: 41419_2024_6873_MOESM3_ESM.xls-Supplementary_Appendix_2-IL15RA

Genes (24): ACTA1 TGFB2 RPS6KA2 MAP3K1 ILF2 ERAP2 ITGB4 HNRNPU EMP3 GPI BIN1 ST3GAL5 MOCS2 MGST3 NGB SLC3A2 UQCRQ PGLS NOP56 CAPG MXRA5 SPRY4 DEPDC1 TES
Column: 41419_2024_6873_MOESM3_ESM.xls-Supplementary_Appendix_2-TNIP2

Genes (24): VCPIP1 ISG20L2 FOXC2 EIF2S2 S100A4 ENPEP MXD3 SLC66A2 C1R CBL SRSF2 SOD3 HTRA2 EIF5A NOTCH2 KIF5A ASB7 SCN9A NMU PEX14 CLEC5A TIAL1 VDAC3 RRAGD
Column: 41419_2024_6873_MOESM3_ESM.xls-Supplementary_Appendix_2-BCL3

Genes (24): RPS3A HSPA1A IER3 CXCR4 CD9 TACR3 IL6ST MYO15A IMPDH2 LDLRAP1 HSD17B2 RFC1 SHE CASP3 SDCBP TH PPP1R8 GLS2 BCL6 BCKDHA MT2A LALBA NTM FOXO4
Column: 41419_2024_6873_MOESM3_ESM.xls-Supplementary_Appendix_2-PANX1

Genes (24): ANGPTL3 EFS CCND3 SF3B3 SYNGR1 ALDH9A1 SLC5A5 SLC4A4 PDLIM5 CMKLR1 GALNT1 NIN NUP98 GSPT1 VAV2 LRP10 ATP2A2 RAF1 PDCD2L COL5A1 LRPPRC RNASEH2A COX6A1 ENO2
Column: 41419_2024_6873_MOESM3_ESM.xls-Supplementary_Appendix_2-FJX1

Genes (24): RETSAT FAS NOP16 CCND3 RHOT2 DNAJB9 GPC1 CDKN2A AKT3 PC MEP1A KRT5 PRMT2 SH3BP5 CHST8 PFKM EWSR1 GGA2 NFKBIA ST8SIA4 IKZF1 DLD NOTCH4 NEK7
Column: 41419_2024_6873_MOESM3_ESM.xls-Supplementary_Appendix_2-EDN1

Genes (24): SELENOS NHLH2 CCL13 TMT1B HMBS BDNF COL6A2 KIF5B MAP4K3 ECH1 SYMPK ADRA2B MERTK HDLBP SRSF7 ALDH3B1 LRIG1 SORBS2 AK2 TST WDR33 PDLIM5 ZNF112 ARL2BP
Column: 41419_2024_6873_MOESM3_ESM.xls-Supplementary_Appendix_2-EIF1

Genes (24): GCLC GNL3 HACL2 SWAP70 CEBPB BAIAP2 ST8SIA4 CYP2E1 ENDOD1 RHOT2 TOP2A STX4 LTA ADAM12 CIT ANGPT1 DTNA CDC42EP1 RPL3L MTF2 MYCN TFAP2B THSD4 RIT1
Column: 41419_2024_6873_MOESM3_ESM.xls-Supplementary_Appendix_2-BMP2

Genes (24): SLC39A8 BCAT1 PIK3R5 SKAP2 LY75 VCL BAX FCER1G CKB NCAN HNF4A FKBP4 ING3 KIFC3 PVR RETSAT UBQLN1 PECAM1 XCL1 VPS50 CLIC3 EXOSC7 P4HA2 E2F4
Column: 41419_2024_6873_MOESM3_ESM.xls-Supplementary_Appendix_2-DUSP4

Genes (24): JPT1 IL2RB ATOH8 RABGAP1L BCL3 NDUFB7 MTRF1 SOD1 LGALS3 TGM2 CD80 SPARC STIP1 MRPL23 CLIP1 NXT1 MADCAM1 STAB1 HTATIP2 TAPBP LTF PECAM1 CXCL12 IRAG2
Column: 41419_2024_6873_MOESM3_ESM.xls-Supplementary_Appendix_2-PDLIM5

Genes (24): VAMP5 SLC7A11 CCSER2 ATP4A IRF1 STK38L NAV2 TGM2 DAPP1 SLC1A5 PURA ETS1 PDGFRB DUSP2 RAD23B GLUD1 SPDEF NOS2 SLC19A1 MED24 TNFAIP3 H1-2 POP7 ITGA9
Column: 41419_2024_6873_MOESM3_ESM.xls-Supplementary_Appendix_2-ICOSLG

Genes (24): SLN AK3 CDH13 SYNCRIP SLIT2 MEIS2 KHNYN ICAM4 ARPP21 CD86 SUPV3L1 PNP IL18BP ABCF2 ABCB8 IRF8 RPS10 YWHAE SNAP91 RPL9 HOXB9 PTPN6 RRP12 DNTTIP2
Column: 41419_2024_6873_MOESM3_ESM.xls-Supplementary_Appendix_2-GFPT2

Genes (24): PHB1 ATP2B4 SELENBP1 BCAT1 WWTR1 P2RX4 ADCY1 MXD4 PAFAH1B1 EVI5 EIF2S1 XYLT2 RAPGEF5 NFYC SERPINB2 ZNFX1 TRO GRPEL1 ITIH1 MBOAT2 NOTCH2 SLC66A3 NINJ1 AGER
Column: 41419_2024_6873_MOESM3_ESM.xls-Supplementary_Appendix_2-KLF2

Genes (24): POR CD36 TLX1 DHCR7 FOSL2 DDX21 ARID5B ETV4 ATP5MC1 CEP72 COLGALT1 CLDN5 PDP1 TFPI2 ARTN ABI1 LYAR SEC61A1 AP4B1 ST6GALNAC2 TNFRSF1B WRN IL9 ATP6V0A1
Column: 41419_2024_6873_MOESM3_ESM.xls-Supplementary_Appendix_2-TNC

Genes (24): MPZL1 PFKL HMOX1 SULT2B1 ACSM1 CD86 PPIA PAN2 IL27RA ADD3 CX3CL1 MICB CSNK1D H2AZ2 PIK3CG ADCY9 UCP2 CAST APOL6 EFHD1 GPX7 CYC1 ALDH6A1 GPNMB
Column: 41419_2024_6873_MOESM3_ESM.xls-Supplementary_Appendix_2-SERPINB8

Genes (22): SPC24 S100A13 WIPF1 DYNLT3 PABPC1 AKAP1 STAT4 ITIH1 SLC28A2 WASL P2RY4 CHST4 TYR TPH1 ODF2 RAD9A OAT UQCR11 DYRK3 CCT6A APOD TGFB3
Column: 41419_2024_6873_MOESM3_ESM.xls-Supplementary_Appendix_2-MXD1

Paper: PMC11237033 (part 3 of 3)
